Gene lists read by software from the paper's tables and supplementary files (Rummagene). Names were converted to human gene symbols, whatever the organism studied; row order is not kept.

Genes (6): COX4I1 COX6A1 COX6B1 COX7A2 COX8A CYCS
Column: v1.xml-Table_1-Ubiquitous

Paper: PMC3714796
